Paper: PMC8056179
Gene lists read by software from the paper's tables and supplementary files (Rummagene). Names were converted to human gene symbols, whatever the organism studied; row order is not kept.

Column: main.nxml--Gene
Caption: (Figure 3B). The results presented that 6 genes were significantly upregulated in lung cancer (**Table 1**)  Comparison of candidate genes in TCGA database between lung cancer samples and normal samplesREEP3FOXRED1SPRYD4CELF2USP37KINSMAD4KPNA6RNF6LANCL1PRKAB1EIF4B
Genes (12): KPNA6, SMAD4, PRKAB1, SPRYD4, USP37, REEP3, CELF2, FOXRED1, KIN, LANCL1, EIF4B, RNF6
